Paper: PMC6035894
Source: Rummagene, which extracts columns of genes from supplementary tables. Genes are given as human symbols even where the study used another organism, and not in the table's order.

Column: 41380_2017_8_MOESM2_ESM.xlsx-Table_S3-Unnamed_7
Caption: Participants came from **1**  Supplementary Tables
Genes (21): ACACA, AHRR, AIM2, ALDH2, ANKRD33B, BCL3, CCR9, CD82, DPEP2, ESRP2, F2RL3, FAM107B, GAPDH, GLYCTK, INPP5A, MAML3, PRRC2A, SLC1A5, SLC35D1, SOCS3, TRPM3

Column: 41380_2017_8_MOESM2_ESM.xlsx-Table_S4-Unnamed_7
Caption: Participants came from **1**  Supplementary Tables
Genes (216): ABL2, ABR, ACACA, ACAN, AHCYL2, AHRR, AIM2, AK5, ALDH2, AMPD3, ANKRD2, ANKRD33B, ANKRD40, ANP32B, ARHGAP31, ARHGEF7, ARID1B, ARRDC4, ATG16L2, ATP10B, ATP2B1, ATP2B2, ATXN1, B4GALT5, BANP, BCL3, BDNF, BSN, BTBD7, C10orf95, CACNA2D3, CAMTA2, CCR9, CD164L2, CD68, CD81, CD82, CDC42BPB, CDH24, CDK6, CENPM, CEP135, CFAP100, CFAP45, CHFR, CHN2, CHRM5, CHST11, CILP2, CLSTN1, CPM, CPOX, CSF2, CYB561D1, CYP4F3, DAPP1, DCAF11, DCPS, DGKZ, DICER1, DNMT3A, DPEP2, DRC10, DRD4, DTNB, DUSP5, ECE1, EDN2, ELK3, ENSA, ENTPD1, EPB41L5, ERCC1, ESRP2, EXOC4, EXT1, F2RL3, FAM107B, FAM110C, FCMR, FGFR2, FOXE1, FOXJ3, G2E3, GALNT2, GAPDH, GAS7, GDF10, GFI1, GLYCTK, GNG12, GPR15, GPX3, GPX4, GRK6, GTPBP2, H2AC11, HDAC4, HDAC7, HK2, HRH2, IL18, IL23A, INHBA, INPP5A, INPP5E, ITGB8, KCNIP1, LCN8, LIMD1, LIME1, LIPH, LTB, MAML2, MAML3, MAP2K3, MCAM, MDC1, MFHAS1, MPG, MPO, MPRIP, MSH5, MSI2, MYADM, MYLIP, NADK, NCF2, NCF4, NCLN, NFE2, NFE2L1, NFE2L3, NOS1AP, NPFFR1, OSBPL5, PER1, PIEZO1, PIM3, PLEKHF1, PLEKHF2, PNPO, POGK, POLK, PPP1R13L, PPP1R15A, PRF1, PRR16, PRRC2A, PRTN3, PTCD2, PTPRJ, PTTG1, RARA, RGS17, RHCG, RILP, RPL35, RRS1, RTN3, SAMD3, SARM1, SDCCAG8, SEMA7A, SEZ6, SHC1, SIK3, SIX5, SLC12A5, SLC16A11, SLC1A5, SLC33A1, SLC34A2, SLC35D1, SLC43A2, SLC8A1, SLPI, SMAD3, SMAD9, SMG6, SOCS3, SORBS1, SPRED2, SRCIN1, SSBP3, SSH1, SSPN, STK24, SWT1, SYT6, TCF12, TCF21, TFDP1, THADA, TLCD1, TMEM154, TMPRSS6, TNF, TPI1, TPM4, TPPP3, TRPM3, TUBA1B, TUBB, UPP1, VAC14, VWC2, XRN1, ZBTB16, ZDHHC13, ZHX1, ZHX2, ZNF267, ZNF598, ZNF692, ZNF827
